Source: Rummagene, which extracts columns of genes from supplementary tables. Genes are given as human symbols even where the study used another organism, and not in the table's order.

Genes (5): ACTC1, MYBPC3, MYH7, TNNT2, TPM1
Column: CCR-17-209.nxml--Unnamed_3
Caption: LVNC related genesMYH7MYBPC3TPM1ACTC1TNNT2

Paper: PMC8226207
